Paper: PMC6431191 (part 1 of 5)
Source: Rummagene, which extracts columns of genes from supplementary tables. Genes are given as human symbols even where the study used another organism, and not in the table's order.

Column: pnas.1716314116.sd11.xlsx-PRETERM-Gene
Genes (186): ABCG2 ACOX2 ACSL1 ADGRE1 ADGRG2 ADGRG3 ADM AHSP ALAS2 ALPL ANOS1 ANXA3 AP3B2 APCDD1 ARHGAP42 ASPM ATP1A4 BASP1 BCL2A1 BCL6 BMX BPGM C1QB C1QC CA3 CA4 CACNA1E CAPN11 CAPN13 CAPNS2 CASP5 CAV1 CBS CCM2L CD177 CD34 CDC20 CLEC4C CLEC4D COL22A1 COL23A1 CR1 CSRNP1 CTNNAL1 CTSG CYP19A1 CYSTM1 DAAM2 DACH1 DEFA1 DEFA4 DGAT2 DHRS13 DIAPH3 DLGAP5 DSC2 DYSF EDNRB EGR1 EGR2 ERFE ERG F5 FAM20A FCAR FCGR1A FFAR3 FGF13 FSTL4 G0S2 GALNT14 GFAP GLDC GPER1 GPR84 GPR85 GPRC5D GRIN3B GYPA H3C13 HEPACAM2 HEY1 HK3 HMMR HP HPN HSD3B7 ICAM5 IER5L IGLL5 IGSF23 IL27 IL4R IL5RA INSC IQGAP3 IRAG1 ITGA7 JCHAIN KCNJ10 KCNJ15 KIF20A KIF4A KLF14 KREMEN1 LILRA5 LIMK2 LRG1 MAOA MARCO MCEMP1 MCTP2 MGAM MMP25 MMP9 MS4A3 MS4A4A MYCN MYO10 NAIP NAV3 NCAPG NECAB1 NECTIN2 NLRC4 NMNAT2 NOTCH3 NPR3 NR2E1 NSUN7 OPLAH ORM1 PAQR9 PBK PDGFRA PFKFB2 PFKFB3 PLAAT2 PLB1 PLIN4 PLIN5 PPARG PROK2 PROM1 PTGFR PYGL RBP4 RETN RGL4 RHAG S100A12 S100A8 S100A9 SDC1 SELENOP SEMA4A SEMA6B SEZ6 SH3PXD2B SHOX2 SKA3 SLC11A1 SLC1A3 SLC26A8 SLC2A3 SLC4A9 SLC51A SLC5A10 SLPI SMN1 SOCS3 SPATC1 ST3GAL4 SYN2 TDRD9 TEAD3 TLR5 TMT1B TMTC1 TNFRSF17 TP63 TRIM9 TUB VAT1L XKR7 ZDHHC19

Column: pnas.1716314116.sd11.xlsx-EPTB-Gene
Genes (582): ABTB2 ACER3 ACOX2 ACP3 ACSL1 ADAM9 ADAMDEC1 ADAMTSL4 ADGRE1 ADGRE2 ADGRE3 ADGRG2 ADGRG3 ADM ADRA2A AGTPBP1 AKR1C3 ALDH1A1 ALOX5 ALPK1 ALPL AMPD1 ANLN ANOS1 ANPEP ANXA3 AP3B2 APCDD1 AQP9 ARG1 ARG2 ARHGAP42 ARHGEF40 ASGR2 ASPH ASPM ATP1A4 ATP8B1 ATP9A AZU1 B3GNT5 B4GALT5 B9D1 BAALC BASP1 BCAR3 BCL2A1 BCL3 BCL6 BEST1 BFSP2 BHLHA15 BHLHE41 BICDL2 BIRC5 BMX BPIFB1 BTBD19 BUB1 BUB1B C19orf38 C1QA C1QB C1QC C1RL C1orf167 C3orf80 CA3 CA4 CACNA1E CAPN13 CAPNS2 CASP5 CAV1 CBS CCDC42 CCL2 CCL4L1 CCL8 CCM2L CCNA2 CCNB1 CCNB2 CCNE2 CCNJL CD14 CD177 CD34 CD36 CD38 CDC20 CDC25A CDC45 CDC6 CDCA2 CDCA3 CDCA5 CDK1 CDK5RAP2 CDKN3 CEACAM3 CEACAM4 CEACAM5 CEBPB CENPA CEP55 CHAC2 CHRFAM7A CHST15 CHSY1 CKAP2L CKAP4 CLEC4C CLEC4D CNTNAP3 COCH COL22A1 COL23A1 COL8A2 COX6B2 CPA3 CPEB4 CPNE7 CR1 CREB5 CSF2RB CSF3R CSRNP1 CTSG CXCL16 CXCL6 CXCR1 CYP19A1 CYP1B1 CYSTM1 CYTH4 CYYR1 DACH1 DEFA4 DEPDC1 DEPDC1B DGAT2 DHRS13 DIAPH3 DISC1 DLC1 DLGAP5 DOCK4 DOK3 DOK4 DPEP1 DPPA2 DPY19L3 DPYSL3 DRC8 DSC2 DSCC1 DTL DYSF E2F1 E2F7 E2F8 EBLN2 EDNRB EHBP1L1 ELOVL3 EMILIN2 EPHX4 ETS2 EXO1 F5 FA2H FAM110B FAM110C FAM20A FAM20C FASLG FCAR FCER1G FCGR1A FCGR2A FFAR2 FFAR3 FGD4 FGF13 FGFBP2 FGR FKBP9 FLOT2 FLVCR2 FOSL2 FOXL2NB FOXM1 FPR1 FPR2 FREM2 FSTL4 FUT7 FZD7 GADD45A GALNT14 GAS7 GASK1B GBGT1 GBP1 GCA GGTLC2 GK GLDC GLT1D1 GNG10 GPER1 GPR141 GPR17 GPR18 GPR84 GPRC5C GPRC5D GRAMD1A GRB10 GRIN3B GRINA GYG1 H2AB2 H3C13 HASPIN HAUS4 HCK HEPH HEY1 HGF HK2 HK3 HMMR HOATZ HOPX HP HPN HRH2 HSD3B7 HSPA6 HTR3B HTRA1 ICAM5 IDI1 IER5L IFITM2 IFNG IFNL1 IGF1R IGLL1 IGLL5 IL17RA IL18RAP IL1B IL1R1 IL1R2 IL27 IL36A IL4R IL5RA IMPA2 IMPDH1 INSC IQGAP3 IRAG1 IRAK3 ITGA7 ITGA8 ITGAM ITGAX ITM2C JAK3 JCHAIN KAZN KCNJ15 KDM6B KIAA0319 KIAA0825 KIF13A KIF15 KIF18A KIF1B KIF20A KIF2C KIF4A KIFC1 KLF14 KLHL14 KLHL2 KREMEN1 KY LDLRAD3 LILRA5 LILRA6 LILRB2 LILRB3 LILRB4 LILRB5 LIMK2 LIN7A LIPN LMNB1 LMTK1 LOXL1 LPCAT2 LRG1 LRRC4 LRRN1 LYVE1 MAK MANSC1 MAP3K20 MAPK14 MARCKS MARCO MBOAT2 MBOAT7 MCEMP1 MCM10 MCTP2 MEF2A MERTK MFAP4 MGAM MIDN MILR1 MIXL1 MKI67 MKNK1 MMP25 MMP9 MND1 MOXD1 MROH6 MS4A3 MS4A4A MSL3 MYBL2 MYCN MYO10 MZB1 NAIP NAMPT NAV3 NBEAL2 NCAPG NCAPH NCF4 NDC80 NEBL NECAB1 NECAB2 NECTIN2 NEK5 NFE2 NFIL3 NFKBIZ NIBAN1 NID1 NLRC4 NLRP12 NLRP3 NLRP6 NME8 NMNAT2 NOTCH3 NPR3 NQO2 NR2E1 NSUN7 NT5DC4 NTNG2 NTRK1 NUF2 NUSAP1 OLFML2B OLIG2 OPLAH OPRK1 ORM1 OSBPL1A OSCAR OSM OTX1 OXER1 P2RY2 PADI2 PARM1 PBK PDE1B PDGFRA PDLIM7 PEAK3 PFKFB2 PFKFB3 PFKFB4 PGBD5 PGD PGLYRP1 PGS1 PHTF1 PIM3 PIMREG PLAAT2 PLAU PLB1 PLBD1 PLIN4 PLIN5 PLSCR1 PLXNC1 PMAIP1 PMP22 POLQ PPARG PPP1R3B PRC1 PRDM5 PRND PROK2 PROM1 PTGFR PTTG1 PXT1 PYGL RAB20 RAD54L RAMP1 RASGRP4 RBP4 RECQL4 RETN RFPL2 RFX2 RGL4 RGS13 RHOJ RND1 RNF144B RNF149 RNF24 ROPN1L RRM2 RRP12 RUBCNL S100A12 S100A8 S100A9 SBNO2 SCN4B SCN9A SDC1 SECTM1 SELENOP SEMA4A SEMA6B SERPINA1 SERPINB1 SEZ6 SFN SH2B2 SH2D4B SH3PXD2B SHOX2 SHROOM4 SIGLEC15 SIGLEC9 SIPA1L2 SIRPA SIRPB1 SIRPD SKA3 SLC11A1 SLC12A9 SLC16A14 SLC1A3 SLC22A4 SLC24A4 SLC25A37 SLC25A41 SLC26A8 SLC2A3 SLC36A1 SLC37A3 SLC49A4 SLC4A9 SLC51A SLC8A1 SLPI SMAD9 SMN1 SNX18 SOCS3 SORT1 SPATC1 SPC24 SPI1 SRL SRPK1 SSH2 ST3GAL4 STAB1 STEAP4 STK3 STK32B STX3 SULT1B1 SYN2 TBC1D8 TBKBP1 TDRD9 TEAD3 TECPR2 TENM1 TET2 TGFA TGM3 TIPE3 TK1 TLL2 TLR1 TLR4 TLR5 TLR6 TLR8 TMEM121B TMEM144 TMEM260 TMEM272 TMEM88 TMT1B TMTC1 TNFRSF10C TNFRSF13B TNFRSF17 TNFRSF9 TNNI2 TOP2A TP53I11 TP63 TP73 TPPP TPX2 TRIB1 TRIM25 TRIM9 TROAP TRPM2 TRPM6 TRPV4 TSHZ3 TTK TUBA1A TWIST2 TXNDC5 TYMS UBTD1 UCHL1 UPB1 UPK3A UPP1 USB1 USP43 VCAN VNN1 VNN2 VPS9D1 WDFY3 WSB1 WSCD2 XCL2 XKR7 ZBTB32 ZDHHC19 ZMYND15 ZNF254 ZNF438 ZNF467 ZNF608 ZNF703 ZWINT

Column: pnas.1716314116.sd11.xlsx-VEPTB-Gene
Genes (766): ACAA1 ACER3 ACP3 ACSL1 ADAM8 ADAM9 ADAMTSL4 ADAP2 ADGRE1 ADGRE2 ADGRE3 ADGRG2 ADGRG3 ADM AGFG1 AGO4 AGTPBP1 AIF1 ALDH1L1 ALDH2 ALDH3B1 ALOX15 ALOX5 ALPK1 ALPL ANKRD50 ANO7 ANOS1 ANPEP ANXA3 AP3B2 APBB1IP APCDD1 APMAP APOBEC3A APOBR AQP3 AQP9 ARG1 ARHGAP26 ARHGAP27 ARHGAP29 ARHGAP42 ARHGEF11 ARHGEF40 ARID5A ARL11 ARL4D ARMC12 ARRB2 ARRDC4 ASAP1 ASGR2 ASPH ATF6 ATG16L2 ATOSB ATP2B4 ATP6V1C1 ATP9A B3GNT5 B4GALT2 B4GALT5 B9D1 BAALC BACE2 BASP1 BAZ2B BCAR3 BCL2A1 BCL2L11 BCL3 BCL6 BCORL1 BEND7 BEST1 BHLHA15 BLNK BMX BTBD19 BTG3 BUB1 BUB1B C12orf75 C19orf38 C1R C1RL C1orf210 C5AR2 C9orf40 C9orf72 CA4 CACNA1E CAMKK2 CAPNS2 CARD6 CASP5 CAV1 CBS CCBE1 CCDC167 CCDC17 CCDC71L CCL2 CCL22 CCL8 CCNA2 CCNB1 CCNE2 CCNF CCNJL CCR1 CD14 CD163 CD177 CD24 CD300C CD300E CD300LF CD302 CD36 CD38 CD40LG CD55 CD68 CD93 CDC20 CDC25A CDC42EP2 CDC42EP3 CDC45 CDCA5 CDH26 CDK1 CDK5RAP2 CDKN2D CEACAM3 CEACAM4 CEBPA CEBPB CEBPD CENPE CENPM CFAP119 CFAP58 CFAP70 CFAP92 CFLAR CHAC2 CHST15 CHST6 CHSY1 CKS2 CLDN12 CLEC4D CLEC7A CLMN CMTM1 CNEP1R1 CNGA4 CNTNAP3 CNTNAP3B COL8A2 COLGALT1 COX6B2 CPA3 CPEB4 CR1 CREB5 CSF2RA CSF2RB CSF3R CSRNP1 CUEDC1 CXCL16 CYBC1 CYP19A1 CYP1B1 CYSTM1 CYTH4 DACH1 DDAH2 DENND3 DENND5A DENND5B DEPDC1 DEPDC1B DERL3 DGAT2 DHRS13 DHX34 DISC1 DNAAF11 DOCK4 DOCK5 DOK3 DOK4 DPPA2 DPY19L3 DRC8 DSC2 DSE DUSP3 DYNC2I2 DYSF E2F1 E2F5 EBLN2 ECE1 ECHDC3 EDNRB EHBP1L1 ELF3 ELL EME1 EMILIN2 ENTPD1 ETS2 EXOC6 F5 FA2H FAM110B FAM20A FAM20C FAM53C FANCL FBP1 FBXL5 FBXO27 FCAR FCER1G FCGR1A FCGR2A FES FFAR2 FFAR3 FGD4 FGF11 FGR FKBP5 FKBP9 FLOT1 FLOT2 FLVCR2 FNDC3B FNIP1 FOSL2 FPR1 FPR2 FRAT2 FRMD4B FSTL4 FUT1 FUT7 GAB2 GADD45A GALNT14 GAS7 GBGT1 GCA GDA GGH GK GLDC GLT1D1 GLUL GMIP GNAQ GNB2 GNG10 GNS GP2 GPCPD1 GPER1 GPR141 GPR155 GPR18 GPR183 GPRC5D GRAMD1A GRB10 GRIN3B GRM6 GYG1 HAL HAUS4 HCAR2 HCAR3 HCK HDAC4 HELLS HEPH HEY1 HGF HIP1 HJURP HK2 HK3 HMMR HMOX1 HOPX HPN HRH2 HSD3B7 HSPA6 HTR3B HTRA1 HYCC2 ICAM1 ICAM5 ID3 IDI1 IER5L IFI30 IFNGR1 IFRD1 IFT56 IGF1R IGFBP2 IGLL5 IL10 IL13RA1 IL17RA IL18RAP IL1B IL1R1 IL1R2 IL1RN IL23A IL27 IL4R IL5RA ILDR1 IMPA2 IMPDH1 INKA2 INSC IQCE IQGAP3 IRAG1 IRAK3 IRS2 ITGA7 ITGAD ITGAM ITGAX ITM2C JAK3 JAML JCHAIN JUNB KCNJ15 KCNJ2 KCNQ5 KDM6B KHDC1 KIAA0319 KIAA0825 KIF11 KIF13A KIF18A KIF1B KIF2C KIFC1 KIFC3 KLF7 KLHL14 KLHL2 KLLN KREMEN1 LAMA2 LILRA1 LILRA5 LILRA6 LILRB1 LILRB2 LILRB3 LILRB4 LILRB5 LIMK2 LIN28A LIN7A LIPN LITAF LMNB1 LMTK1 LOXL1 LPAR2 LPCAT2 LPCAT3 LRFN1 LRG1 LRP1 LRRC25 LRRC4 LRRC46 LRRN4CL LTA4H LTBP2 LTBR LYN LYVE1 MAFB MAK MAML3 MAP2K6 MAP3K20 MAP3K6 MAPK14 MARCO MBD6 MBOAT2 MBOAT7 MCEMP1 MCTP2 MEF2A MEFV MERTK MGAM MICAL1 MIDN MKNK1 MLKL MLLT1 MMP19 MMP25 MPZL2 MPZL3 MROH6 MS4A3 MS4A4A MSL3 MTF1 MTMR3 MXD1 MXD3 MYBPC3 MYD88 MYLK3 MYO10 MYO1D MYO7A MZB1 NABP1 NAIP NAMPT NARF NAV3 NBEAL2 NCAPG2 NCF2 NCF4 NCKAP5L NDC80 NECAB1 NECTIN1 NFAM1 NFE2 NFIL3 NFKBIZ NIBAN1 NID1 NLRC4 NLRP12 NLRP3 NLRP6 NME8 NMNAT2 NOTCH1 NOTCH2 NOXRED1 NQO2 NR2E1 NSUN7 NT5DC4 NUDT16 NUF2 NUMB NUSAP1 NXNL2 OLFML2B OPLAH OSBPL1A OSCAR OSGIN1 OSM OXER1 P2RY13 PACSIN2 PADI2 PALM PARM1 PDE1B PDLIM7 PEAK3 PELI1 PERP PFKFB2 PFKFB3 PFKFB4 PGD PGS1 PHC2 PHF21A PHTF1 PIM3 PLAAT2 PLAGL1 PLB1 PLBD1 PLIN3 PLIN4 PLIN5 PLK4 PLSCR1 PLXNC1 PMAIP1 POLQ POR PPARG PPCDC PPIL6 PPM1F PPP1R3B PPP1R3D PPP4R1 PRAM1 PRC1 PRDM5 PRKCD PROK2 PROM1 PRR23A PTAFR PTEN PTGR1 PTPRE PTPRJ PTTG1 PXN PYGL QSOX1 QTGAL RAB31 RAB3D RAD51 RALB RALGAPA2 RAPGEFL1 RARA RASGRP4 RBM47 RBP7 RBPJ RCVRN RECQL4 RELT REM2 REPS2 RFX2 RGCC RGL4 RHOJ RHOU RMI2 RND1 RNF144B RNF149 RNF24 RPL39L RRP12 RTN3 RTP4 RUBCNL S100A12 S100A8 S100Z SASH1 SAT1 SBF2 SBNO2 SCN1B SDC1 SECTM1 SEMA4A SEMA6B SERPINA1 SERPINB1 SERPINI1 SH2B2 SH2D2A SH3GLB1 SH3PXD2B SHKBP1 SHROOM4 SIGLEC7 SIGLEC9 SIPA1L2 SIRPA SIRPB1 SIRPB2 SIRPD SLA SLC11A1 SLC12A6 SLC12A9 SLC15A3 SLC16A14 SLC16A3 SLC16A4 SLC16A6 SLC19A1 SLC1A2 SLC1A3 SLC22A15 SLC22A4 SLC24A4 SLC25A37 SLC25A4 SLC25A44 SLC26A8 SLC2A3 SLC36A1 SLC37A3 SLC44A4 SLC49A3 SLC49A4 SLC4A9 SLC51A SLC67A1 SLC6A6 SLC7A11 SLC8A1 SLC8B1 SLC9A8 SLC9D1 SLPI SMN1 SMPDL3A SNX18 SNX21 SOCS3 SORL1 SORT1 SOS2 SPATA6 SPI1 SPRY3 SRPK1 SSH1 SSH2 SSH3 ST14 ST3GAL4 STAB1 STAP2 STAT5B STEAP4 STK3 STMN1 STRA6 STX3 SULT1B1 SUSD6 SVIL SYN2 TAS2R40 TBC1D14 TBC1D3 TBC1D30 TBC1D3H TBC1D8 TBKBP1 TBXAS1 TCF19 TCIRG1 TDRD9 TEAD3 TECPR2 TET2 TFEB TGFA TGFB2 TGFBI THBS4 THOC5 TIAM2 TIMP2 TLE3 TLR1 TLR2 TLR4 TLR5 TLR6 TLR8 TMEM130 TMEM144 TMEM170B TMEM185B TMEM260 TMEM272 TMEM88 TMPPE TMPRSS11B TMT1B TMTC1 TNFRSF10C TNFRSF13B TNFRSF17 TNFRSF1A TNFRSF8 TNNI2 TP53I11 TP63 TPPP TPX2 TREM1 TREML2 TRIB1 TRIM25 TRIM47 TRIM9 TROAP TRPM6 TRPV4 TSEN34 TSHZ3 TUBA1A TXNDC5 TYMS UBE2R2 UBTD1 UBXN2B UPB1 UPP1 USB1 VASP VCAN VCPKMT VDR VENTX VNN2 VPS8 VPS9D1 VSIR WDFY3 WSB1 XPO6 ZBTB32 ZBTB47 ZDHHC18 ZDHHC19 ZFP36 ZFP36L1 ZFYVE16 ZMYND15 ZNF106 ZNF185 ZNF254 ZNF438 ZNF467 ZNF516 ZSCAN31 ZSWIM6 ZWINT ZYX

Column: pnas.1716314116.sd11.xlsx-PRE-ECLAMSPIA-Gene
Genes (8): CA12 CFAP45 DOK4 EMP1 IQCN LMNA OXER1 TSPAN2

Column: pnas.1716314116.sd11.xlsx-IDIOPATHIC_PTB-Gene
Genes (14): ADGRE1 CASP5 HEY1 HMMR IQGAP3 ITGA8 KIF20A MS4A3 NAIP PRRT4 SYN2 TRIM9 ZDHHC19 ZNF703

Column: pnas.1716314116.sd18.xlsx-gene-gene; pnas.1716314116.sd17.xlsx-gene-gene; pnas.1716314116.sd25.xlsx-DEFAULT-Gene; pnas.1716314116.sd25.xlsx-DELETERIOUS-Gene; pnas.1716314116.sd16.xlsx-gene-gene
Genes (132): ACSL4 ADCYAP1 ALPL ANXA5 APOB ARSL ASGR2 ASTN2 ATP8A2 B4GALT5 BST1 C1orf54 CARD14 CBLB CCBE1 CCDC30 CD163 CD38 CEACAM3 CFAP119 CIMAP2 CLCN4 CLEC7A CLSTN1 CNTNAP3B COL8A2 CSGALNACT1 CUEDC1 CUX1 CX3CR1 DIP2C DOCK5 DPF3 ETV3 F11 FAM110B FAM89A FBP1 FBXL5 FBXO31 FFAR3 FGD4 FGR FNDC3B FOXI2 FOXK2 GDF2 GNAS GPRIN1 GRB10 GRIA3 GRM7 GSN H4C13 HDAC4 HOXB8 HTR3A HTRA1 ID3 IFNGR1 IL10 ITM2A KCNJ12 KCTD1 KDR KLF7 LITAF LMO3 MACC1 MAFB MAML3 MATN4 MEST MKNK1 MS4A3 MSI2 NAV3 OR2B11 OSCAR PALLD PCDHB10 PFKFB3 PGD PGS1 PIN4 PLAGL1 PLEKHA4 POR PPEF1 PPP1R13L PRKAR1B PRKCD PTPRE PXN QTGAL RAB19 RAB20 RAB31 RALB RBPJ RDH10 RHOU ROPN1B RUSC2 S100A12 SBF2 SBNO2 SCAI SCCPDH SIRPA SLC22A15 SLC26A8 SLC34A2 SOD2 SORL1 SRCIN1 ST6GALNAC3 STAT5B STX1A TBC1D14 TIMP2 TNFRSF10C TNR TNS3 TONSL TRAPPC9 UQCRFS1 VAV2 ZBTB20 ZC3H18 ZFP37 ZNF519

Column: pnas.1716314116.sd18.xlsx-gene_and_ancestry-gene; pnas.1716314116.sd17.xlsx-gene_and_ancestry-gene; pnas.1716314116.sd16.xlsx-gene_and_ancestry-gene
Genes (125): ACSL4 ADCYAP1 ALPL ANXA5 APOB ARSL ASGR2 ASTN2 ATP8A2 B4GALT5 BST1 C1orf54 CARD14 CBLB CCBE1 CCDC30 CD163 CD38 CEACAM3 CFAP119 CIMAP2 CLCN4 CLEC7A CLSTN1 CNTNAP3B CSGALNACT1 CUEDC1 CUX1 CX3CR1 DIP2C DOCK5 DPF3 ETV3 F11 FAM110B FAM89A FBP1 FBXL5 FBXO31 FGD4 FGR FNDC3B FOXI2 FOXK2 GDF2 GNAS GPRIN1 GRB10 GRIA3 GRM7 GSN H4C13 HDAC4 HTR3A HTRA1 ID3 IFNGR1 IL10 ITM2A KCNJ12 KCTD1 KDR KLF7 LITAF LMO3 MACC1 MAML3 MATN4 MEST MKNK1 MS4A3 MSI2 NAV3 OR2B11 OSCAR PALLD PFKFB3 PGD PGS1 PIN4 PLAGL1 PLEKHA4 POR PPEF1 PPP1R13L PRKAR1B PRKCD PTPRE PXN QTGAL RAB19 RAB20 RAB31 RALB RBPJ RDH10 RHOU ROPN1B RUSC2 SBF2 SBNO2 SCAI SCCPDH SIRPA SLC22A15 SLC26A8 SLC34A2 SOD2 SORL1 SRCIN1 ST6GALNAC3 STAT5B STX1A TBC1D14 TIMP2 TNFRSF10C TNR TNS3 TONSL TRAPPC9 UQCRFS1 VAV2 ZBTB20 ZC3H18 ZNF519

Column: pnas.1716314116.sd18.xlsx-gene_and_part_of_gene-gene; pnas.1716314116.sd17.xlsx-gene_and_part_of_gene-gene; pnas.1716314116.sd16.xlsx-gene_and_part_of_gene-gene
Genes (126): ACSL4 ADCYAP1 ALPL ANXA5 APOB ARSL ASGR2 ASTN2 ATP8A2 B4GALT5 BST1 C1orf54 CARD14 CBLB CCBE1 CCDC30 CD163 CD38 CEACAM3 CFAP119 CIMAP2 CLCN4 CLEC7A CLSTN1 CNTNAP3B CSGALNACT1 CUEDC1 CUX1 CX3CR1 DIP2C DOCK5 DPF3 ETV3 F11 FAM110B FAM89A FBP1 FBXL5 FBXO31 FFAR3 FGD4 FGR FNDC3B FOXI2 FOXK2 GDF2 GNAS GPRIN1 GRB10 GRIA3 GRM7 GSN H4C13 HDAC4 HTR3A HTRA1 IFNGR1 ITM2A KCNJ12 KCTD1 KDR KLF7 LITAF LMO3 MACC1 MAML3 MATN4 MEST MKNK1 MS4A3 MSI2 NAV3 OR2B11 OSCAR PALLD PFKFB3 PGD PGS1 PIN4 PLAGL1 PLEKHA4 POR PPEF1 PPP1R13L PRKAR1B PRKCD PTPRE PXN QTGAL RAB19 RAB20 RAB31 RALB RBPJ RDH10 RHOU ROPN1B RUSC2 S100A12 SBF2 SBNO2 SCAI SCCPDH SIRPA SLC22A15 SLC26A8 SLC34A2 SOD2 SORL1 SRCIN1 ST6GALNAC3 STAT5B STX1A TBC1D14 TIMP2 TNFRSF10C TNR TNS3 TONSL TRAPPC9 UQCRFS1 VAV2 ZBTB20 ZC3H18 ZFP37 ZNF519

Column: pnas.1716314116.sd18.xlsx-gene_ancestry_and_part_of_gene-gene; pnas.1716314116.sd17.xlsx-gene_ancestry_and_part_of_gene-gene; pnas.1716314116.sd16.xlsx-gene_ancestry_and_part_of_gene-gene
Genes (121): ACSL4 ADCYAP1 ALPL ANXA5 APOB ARSL ASGR2 ASTN2 ATP8A2 B4GALT5 BST1 CARD14 CBLB CCBE1 CCDC30 CD163 CD38 CEACAM3 CFAP119 CIMAP2 CLCN4 CLEC7A CLSTN1 CNTNAP3B CSGALNACT1 CUEDC1 CUX1 CX3CR1 DIP2C DOCK5 DPF3 ETV3 F11 FAM110B FAM89A FBP1 FBXL5 FBXO31 FGD4 FGR FNDC3B FOXI2 FOXK2 GDF2 GNAS GPRIN1 GRB10 GRIA3 GRM7 GSN H4C13 HDAC4 HTR3A HTRA1 IFNGR1 KCNJ12 KCTD1 KDR KLF7 LITAF LMO3 MACC1 MAML3 MATN4 MEST MKNK1 MS4A3 MSI2 NAV3 OR2B11 OSCAR PALLD PFKFB3 PGD PGS1 PIN4 PLAGL1 PLEKHA4 POR PPEF1 PPP1R13L PRKAR1B PRKCD PTPRE PXN QTGAL RAB19 RAB20 RAB31 RALB RBPJ RDH10 RHOU ROPN1B RUSC2 SBF2 SBNO2 SCAI SCCPDH SIRPA SLC22A15 SLC26A8 SLC34A2 SOD2 SORL1 SRCIN1 ST6GALNAC3 STAT5B STX1A TBC1D14 TIMP2 TNFRSF10C TNR TNS3 TONSL TRAPPC9 UQCRFS1 VAV2 ZBTB20 ZC3H18 ZNF519

Column: pnas.1716314116.sd04.xlsx-dbPTB-AGT
Genes (623): AARD ABCA7 ABCB9 ACE ACKR1 ACSL6 ADD1 ADD2 ADH1B ADH6 ADRB2 AFP AGTPBP1 AKAP12 AKAP5 AKIRIN2 AKT1 ALDH9A1 ALK ALOX5 ALOX5AP ALS2CL AMDHD2 AMFR ANGPT1 ANK3 ANO5 ANXA1 AP3M2 APOA1 APOA5 APOC2 APOC3 APOE AR ARRDC4 ARSA ASB9 ATRNL1 AUTS2 BAG5 BAX BCL6 BDNF BEAN1 BIRC5 BMP4 BRD2 BUD23 C4BPA CA8 CACNB1 CACNB3 CACNB4 CADM4 CASP4 CATSPER2 CBS CBY1 CCDC186 CCDC97 CCL2 CCL3 CCL4 CCL8 CCN2 CCSER2 CD14 CD177 CD3E CD53 CD63 CD69 CD80 CD86 CDC25A CDC37L1 CDC50A CDCA5 CDKN3 CEBPZ CELF3 CETP CFAP100 CFAP410 CFH CGA CGAS CHCHD6 CHST10 CHST11 CHST12 CHST13 CHST15 CHST3 CHSY1 CHSY3 CKB CNR1 CNTLN COL1A1 COL1A2 COL23A1 COL3A1 COL5A1 COL5A2 COMT CPA3 CPXM1 CR1 CR2 CRH CRHBP CRHR1 CRHR2 CRP CRYBA4 CRYBB2 CSF3 CST3 CTLA4 CTNNB1 CXADR CXCL13 CXCL8 CXCR1 CYP17A1 CYP19A1 CYP1A1 CYP2D6 CYP2E1 DDAH1 DDO DENND1B DERL3 DGKQ DHCR24 DHCR7 DHFR DHRSX DIAPH1 DIPK1B DNAJC6 DUSP2 DUSP5 EDN2 EID2 ELOVL2 ENPP1 EP300 EPHB2 EPHX1 EPHX2 EPS8L2 ESR1 ETV5 EXOSC4 EXPH5 F10 F13A1 F13B F2 F2R F3 F5 F7 F8 FADS2 FAM221A FAS FAT1 FCER1A FCGR3B FCN2 FCN3 FGD4 FKBP4 FKBP5 FLT1 FMN1 FOXC1 FSAF1 FSD1 FYN GAL3ST2 GART GAS2 GATA2 GC GGT7 GINS2 GJA3 GOT2 GPANK1 GPD2 GPR107 GPR162 GPR78 GPX1 GPX2 GRB2 GSTCD GSTM1 GSTP1 GSTT1 GSTT2 GSTT2B GTF2H1 HADH HADHA HAUS7 HBB HDAC9 HDC HERC1 HIPK1 HLA-B HLA-DOA HLA-DOB HMGA2 HMGCR HMMR HNF4A HOXA1 HOXA2 HP HPR HRH4 HS3ST1 HS3ST2 HS3ST3A1 HS3ST3B1 HS3ST4 HS3ST5 HS3ST6 HS6ST1 HSD11B1 HSD17B2 HSD17B7 HSPA14 HSPA1A HSPA1B HSPA1L HSPA4 HSPA6 HSPG2 HYAL1 IAPP IARS1 ICAM1 ID4 IFI27L2 IFIT5 IFITM5 IFNA1 IFNA13 IFNG IGF1 IGF1R IGFBP3 IL10 IL10RA IL10RB IL13 IL15 IL18 IL1A IL1B IL1R1 IL1R2 IL1RAP IL1RN IL2 IL23A IL2RA IL2RB IL4 IL4R IL5 IL6 IL6R IL7 IRAK1 IRF5 ISOC2 ITGB2 JPH1 JUN JUNB JUND KATNAL2 KCNH2 KCNK2 KCNMB4 KCNN1 KCNN3 KDR KIF1B KL KLHL18 KLHL2 KRTAP4-8 LILRB5 LIN7C LIPC LLGL1 LOXHD1 LOXL4 LRFN4 LRGUK LRP1 LRRC40 LRRC8B LTA LYL1 LYPLA2 MAP2K1 MAP2K2 MAP2K3 MAP2K6 MAPK1 MAPK11 MAPK14 MAPK3 MAPK8 MAPK9 MASP2 MBD1 MBL2 MBNL1 MCC MCOLN2 MCTS1 MLC1 MMP1 MMP17 MMP2 MMP3 MMP8 MMP9 MRPL12 MS4A3 MST1 MTAP MTF2 MTHFD1 MTHFR MTR MTRR MYBL2 MYCL MYH14 MYH9 NAA10 NAA38 NAMPT NAT1 NCKAP1 NCOR1 NDRG4 NDST1 NEFL NEGR1 NENF NFKB1 NFKBIA NFKBIB NFKBIE NFYB NGF NHEJ1 NKX2-1 NMUR1 NOD2 NOS1 NOS3 NPAT NR1H4 NR3C1 NTF3 NUSAP1 NUTM2B OGFR OLR1 OPRL1 OPRM1 OR2L2 OXTR P2RY13 P4HA2 PACC1 PACRG PAFAH1B1 PANX2 PAPPA PBX1 PCDH9 PCDHGA11 PCDHGC3 PDE1C PELO PGLYRP1 PGR PGRMC1 PGRMC2 PHF7 PHKG1 PIK3CG PITPNM1 PITRM1 PLA2G2A PLA2G4A PLAT PLAUR PLEKHG6 PLG PLOD1 POMC PON1 PON2 PPARA PPARG PPP3CA PPY PRKAA1 PRKAA2 PRKAB1 PRKCA PRKCB PRL PROC PRPF40A PTCRA PTGDR PTGDS PTGER2 PTGER3 PTGES PTGES2 PTGFR PTGS1 PTGS2 PTPA PTPRZ1 PYHIN1 QRSL1 RAB23 RAG1 RAG2 RAMP1 RAP1A RBFOX2 RECQL4 RELA REN RERE RGS7 RLN1 RLN2 RMND5A RPS6KB1 RRM2 RTF2 RXFP1 S100A5 SALL1 SAMD14 SCGB1A1 SCNN1A SEC22B SEMA3C SERPINB2 SERPINC1 SERPINE1 SERPINH1 SESN1 SFTPA1 SFTPD SH3GL3 SHC1 SHMT1 SHROOM4 SIRT1 SLC16A7 SLC23A1 SLC23A2 SLC25A22 SLC26A6 SLC35B2 SLC37A2 SLC45A3 SLC6A4 SLC7A10 SLC8B1 SMAD1 SMAD2 SMAD3 SMAD4 SMAD5 SMAD6 SMAD9 SMG5 SMURF1 SNRPA1 SOD1 SORCS1 SOX17 SPART SRC SRGAP2C STARD3NL STAT1 STAT3 STAT5A STAT5B STK11IP STK32C STMN3 SUCLG1 SULT1A1 SULT1A2 SULT1A3 SULT1A4 SULT1B1 SULT1C2 SULT1C3 SULT1C4 SULT1E1 SULT2B1 SULT4A1 SVEP1 SYNPO2 TAF9B TAGLN TAMALIN TCN2 TENT5A TERF1 TERF2IP TERT TEX101 TEX12 TFPI TGFB1 TGFB2 THADA THBD TIGD6 TIMP1 TIMP3 TIMP4 TINAGL1 TINF2 TIRAP TLE6 TLR10 TLR2 TLR3 TLR4 TLR7 TLR8 TLR9 TLX2 TMEFF2 TMEM150C TMEM174 TMEM176A TMEM267 TMEM51 TMSB4X TMTC1 TNF TNFRSF13B TNFRSF1A TNFRSF1B TOP2A TP53 TPRG1 TRAF2 TRAM1 TREM1 TRIAP1 TRIM45 TRIM63 TRMT6 TRPM6 TSC2 TSHR TTK TTLL4 TUT1 UBP1 UCHL5 UFM1 UGT1A1 UPK1B UPK3A UST VAV1 VDR VEGFA VEZT VIL1 VMO1 VPS33A VWCE WDR90 WRNIP1 XPNPEP1 XRCC5 ZBTB10 ZMYM6 ZNF208 ZNF281 ZNF341 ZNF540 ZNF579 ZNF610 ZNF622 ZNF7 ZNF83 ZNHIT2 ZYX

Column: pnas.1716314116.sd04.xlsx-Capece_PROM-ACE
Genes (31): AGT ANG CD14 COL1A1 COL4A3 COL4A4 CSF1 F3 FAS FGF4 IFNGR2 IGF1 IGF1R IL1A IL6R LIPC LPL MMP1 MMP10 NOS2 NOS3 PLAT PTGER1 REN TBXAS1 TIMP2 TNF TNFRSF1B TNR VCAN VWF

Column: pnas.1716314116.sd04.xlsx-Capece_sPTB-ACE
Genes (101): ADRB2 AGT AGTR1 AP3M2 CBY1 CCL2 CCL8 COL1A2 COL3A1 COL4A2 COL4A3 COL4A4 COL5A1 COL5A2 CRHBP CRHR2 CTLA4 CXCL8 CYP19A1 CYP2D6 DHFR EPHX1 EPHX2 F3 F5 F7 FGF1 GNB3 HSD17B7 HSPA1B HSPA1L HSPA4 HSPA6 HSPG2 HTR2A IFNG IGF1 IL10 IL10RA IL10RB IL12B IL15 IL18 IL1A IL1B IL1R1 IL1R2 IL1RAP IL1RN IL2RA IL2RB IL4 IL4R IL5 IL6 IL6R KL LTF MMP1 MMP10 MMP16 MMP2 MMP3 MMP8 MMP9 MTHFD1 NAT1 NFKB1 NFKBIB NOD2 NOS3 NR3C1 OXTR PAFAH1B1 PGRMC1 PLA2G4A PLAT POMC PON1 PON2 PTGER3 PTGS1 REN SCNN1A SELE SERPINE1 SLC6A4 TBXAS1 TEX12 THBS4 THPO TIMP2 TIMP3 TLR2 TLR7 TNFRSF1A TNFRSF1B TSHR UGT1A1 VEGFA VEGFC

Column: pnas.1716314116.sd04.xlsx-Plunkett_HBT-AATK
Genes (131): ABLIM3 ADGRE1 ADGRE2 ADRA1A AGAP1 ALPG ALPP APOB ARL5B ASB14 ASPH BCAR1 BIRC5 BPTF BTG3 CASP12 CC2D1A CCL22 CD46 CDK20 CDON CELF4 CENPC CERCAM CGA CGB7 CHIT1 CHRNA1 CLK1 CNDP2 CNIH4 CPNE4 CREM CSH1 CSH2 CUL4A DEFB112 DHX35 DMBX1 DMRT3 DUSP16 DUX4 ERG ESR2 ESRRA EYA2 FASTKD1 FHIT FREM2 FSCN2 FSHR GABRG3 GALNT11 GH2 GPR39 HDAC9 HSF5 IL37 KREMEN2 KRTAP5-11 LDB2 LHB LIN9 LMO1 LRRK1 MMP8 MNT MTG2 MYBPH MYH2 MYH4 MYH7 MYH8 MYOM1 NAT2 NEB NFATC1 NKX2-1 NPAS3 NPVF OGFR OTP PABPC3 PAPPA PARD3B PARVB PAX9 PCDHGA1 PDE1B PGLYRP1 PLA2G2C PLA2G4C PMS1 PPP2R1B PSG1 PSG11 PSG2 PSG3 PSG4 PSG6 PTGES3 PTPRD RAET1E RASD2 RET RHOBTB3 RYR3 SCGB1A1 SEMA4C SIX6 SLC23A1 SLC26A3 SLC6A19 SPATA17 SPTA1 STK31 STRN3 SULT1C3 TGM3 THRAP3 TLE4 TLL2 TP53TG3 TRIP11 VRK2 WNT2B WWOX YBX2 ZEB2 ZNF76 ZSCAN5A

Column: pnas.1716314116.sd04.xlsx-McElroy_PTB-ABCA1
Genes (313): ACE ADD1 ADH1B ADH1C ADRB2 AGT AGTR1 ALOX5 ALOX5AP ANG ANGPT2 ANXA5 APOA1 APOA4 APOA5 APOB APOC2 APOC3 APOE AQP2 BHMT CBS CBY1 CCL2 CCL3 CCL8 CCN2 CCR2 CD14 CD55 CETP COL1A1 COL1A2 COL3A1 COL4A1 COL4A2 COL4A3 COL4A4 COL4A5 COL4A6 COL5A1 COL5A2 CRH CRHBP CRHR1 CRHR2 CRP CSF1 CSF2 CSF3 CTLA4 CXCL8 CXCR2 CYP19A1 CYP1A1 CYP2C19 CYP2D6 CYP2E1 CYP3A4 DEFA5 DEFB1 DHCR24 DHCR7 DHFR DLAT DRD2 EDN1 EDN2 ELN EPHX1 EPHX2 ESR1 ESR2 F12 F13A1 F13B F2 F3 F5 F7 FABP2 FADS1 FADS2 FAS FASLG FGB FGF1 FGF2 FGF4 FLT1 FLT4 FN1 FSHR GJA4 GJB2 GNB3 GP1BA GSTM1 GSTP1 GSTT1 GSTT2 HLA-E HLA-G HMGCR HPGD HSD11B1 HSD17B7 HSPA14 HSPA1A HSPA1B HSPA1L HSPA4 HSPA6 HSPG2 HTR2A ICAM1 ICAM3 IFNG IFNGR1 IFNGR2 IGF1 IGF1R IGF2 IGF2R IGFBP3 IL10 IL10RA IL10RB IL11 IL12A IL12B IL12RB1 IL12RB2 IL13 IL13RA2 IL15 IL18 IL18BP IL1A IL1B IL1R1 IL1R2 IL1RAP IL1RAPL1 IL1RN IL2 IL2RA IL2RB IL3 IL3RA IL4 IL4R IL5 IL5RA IL6 IL6R IL9 IL9R IRS1 ITGA2 ITGB3 KL LCAT LDLR LEP LIPC LNPEP LOXL1 LPA LPL LST1 LTA LTF LYZ MASP2 MBL2 MGP MIF MMP1 MMP10 MMP11 MMP12 MMP13 MMP14 MMP15 MMP16 MMP17 MMP19 MMP2 MMP3 MMP7 MMP8 MMP9 MTHFD1 MTHFR MTR MTRR NAT1 NAT2 NFKB1 NFKB2 NFKBIA NFKBIB NFKBIE NOD2 NOS2 NOS3 NPPA NPR1 NPY NQO1 NR3C1 OPRM1 OXT OXTR PAFAH1B1 PAFAH1B2 PDE4D PDGFB PDGFC PECAM1 PGF PGR PGRMC1 PGRMC2 PIGF PLA2G4A PLA2G4C PLAT PLAU PLAUR POMC PON1 PON2 PPARA PPARG PRKCA PROC PROCR PROS1 PTCRA PTGER1 PTGER2 PTGER3 PTGER4 PTGES PTGES2 PTGES3 PTGFR PTGS1 PTGS2 PTPN22 REN RFC1 RLN1 RLN2 RLN3 SCGB1A1 SCNN1A SELE SELP SERPINB2 SERPINC1 SERPINE1 SERPINH1 SFTPA1 SFTPA2 SFTPC SFTPD SHMT1 SLC23A1 SLC23A2 SLC6A4 SOD3 SPARC TAP1 TBXAS1 TCN2 TFPI TGFA TGFB1 THBD THBS1 THBS2 THPO TIMP1 TIMP2 TIMP3 TIMP4 TLR1 TLR10 TLR2 TLR3 TLR4 TLR5 TLR6 TLR7 TLR8 TLR9 TNF TNFRSF1A TNFRSF1B TNR TRAF2 TREM1 TSHR UGT1A1 VCAN VEGFA VEGFB VEGFC VEGFD VWF

Column: pnas.1716314116.sd04.xlsx-Plunkett_PTB-ABCA1
Genes (201): ACE ADD1 ADH1B ADH1C ADRB2 AGT AGTR1 ALOX5AP ANXA5 APOA1 APOA4 APOA5 APOB APOC2 APOC3 APOE BHMT CBS CBY1 CCL2 CCL3 CCL8 CCN2 CD14 CETP COL1A1 COL1A2 COL3A1 COL5A1 COL5A2 CRH CRHBP CRHR1 CRHR2 CRP CSF3 CTLA4 CXCL8 CYP19A1 CYP1A1 CYP2C19 CYP2D6 CYP2E1 CYP3A4 DHCR24 DHCR7 DHFR DRD2 EDN2 EPHX1 EPHX2 F13A1 F2 F5 F7 FAS FASLG FGB FLT1 GNB3 GSTM1 GSTP1 GSTT1 GSTT2 HMGCR HSD11B1 HSD17B7 HSPA14 HSPA1A HSPA1B HSPA1L HSPA4 HSPA6 ICAM1 ICAM3 IFNG IFNGR1 IGF1 IGFBP3 IL10 IL10RA IL10RB IL11 IL12A IL13 IL15 IL18 IL1A IL1B IL1R1 IL1R2 IL1RAP IL1RN IL2 IL2RA IL2RB IL4 IL4R IL5 IL6 IL6R ITGA2 ITGB3 KL LCAT LDLR LIPC LNPEP LOXL1 LPL LST1 LTA MASP2 MBL2 MMP1 MMP2 MMP3 MMP8 MMP9 MTHFD1 MTHFR MTR MTRR NAT1 NAT2 NFKB1 NFKB2 NFKBIA NFKBIB NFKBIE NOD2 NOS2 NOS3 NPPA NQO1 NR3C1 OPRM1 OXT OXTR PAFAH1B1 PAFAH1B2 PDE4D PGR PGRMC1 PGRMC2 PLA2G4A PLAT POMC PON1 PON2 PPARG PRKCA PROC PROCR PTCRA PTGER2 PTGER3 PTGES PTGFR PTGS1 PTGS2 PTPN22 REN RFC1 RLN1 RLN2 RLN3 SCGB1A1 SCNN1A SELE SERPINB2 SERPINE1 SERPINH1 SFTPC SFTPD SHMT1 SLC23A1 SLC23A2 SLC6A4 TCN2 TFPI TGFA TGFB1 THBD TIMP3 TIMP4 TLR10 TLR2 TLR3 TLR4 TLR7 TLR8 TLR9 TNF TNFRSF1A TNFRSF1B TRAF2 TREM1 TSHR UGT1A1 VEGFA

Column: pnas.1716314116.sd04.xlsx-PESNPdb-A5
Genes (155): ABCG2 ACE ACOX2 ACVR1 ACVR1C ACVR2A ADD1 ADIPOQ ADRB2 ADRB3 AGT AGTR1 AGTR2 AKT3 APOB APOE APOH ATP6V1E2 ATXN2 C1QTNF6 CBS CCDC181 CCR5 CHMP2B CNIH3 CNR1 COL1A1 COL4A2 COMT CRHBP CRP CSF1 CSF2 CTLA4 CX3CR1 CXCR4 CYBA CYP11B2 CYP19A1 CYP1A1 CYP4V2 DRD4 EDN1 ENG EPHX1 ERAP1 ERAP2 ERCC2 ESR2 ESRRG F11 F2 F5 FGB FLT1 FLT4 FOLH1 FTO GCGR GNB3 GP1BA GP6 GRK4 GSTP1 HBEGF HHEX HLA-G HNMT HSD3B1 HSD3B2 ICAM1 IFNG IGF1 IGF2R IL10 IL12RB1 IL13 IL1A IL1B IL1RN IL3 IL4 IL4R IL5 IL6 INHBB KYNU LEP LEPR LMCD1 LMNTD1 LNPEP LPL LUZP1 LVRN MAP4K3 MBL2 MMP19 MMP3 MMP9 MTHFR MTR NOS3 NR1H2 NR1H3 NR1I2 NWD2 PALLD PDGFB PLA2G7 PLAUR PON1 PPARA PRCP PTGER2 RAB10 RGS7 RPRM SELE SERPINA3 SERPINE1 SH2B3 SHMT1 SLC12A1 SLC12A3 SLC22A5 SLC25A20 SLC2A2 SLC30A8 SLC4A1 SLC6A14 SLC6A4 SLC8A2 SLC9A3 SLCO4C1 SOD3 STPG2 TACR1 TGFB1 THADA THBD THBS4 TLR2 TLR4 TNF TNFSF13B TYW2 UBE3B USP19 VAMP8 VEGFA VEGFB VEGFC WFS1 XRCC1

Column: pnas.1716314116.sd24.xlsx-biomarkers-gene_symbol
Genes (52): ADAM12 ADAM8 ALPG ALPI ALPL ALPP ANG CELA1 CELA2B CELA3A CELA3B CGA CGB1 CGB2 CGB3 CGB5 CGB7 CGB8 CRP CSF3 CTRC CXCL12 CXCL8 DSP ELANE ENG F2 FTH1 FTL ICAM1 IFNG IGFBP1 IL10 IL2 IL6 INHBA LGALS13 LHB MMP12 MMP8 PAPPA PRL PSG1 RLN1 RLN2 RLN3 SERPINC1 SFN SLPI THBS1 TNF VCAM1

Column: pnas.1716314116.sd22.xlsx-Preterm-target_symbol
Genes (105): ABCG2 ACOX2 ACSL1 ADGRE1 ADGRG2 ADM ANXA3 ARHGAP42 ASPM BASP1 BCL2A1 BCL6 BPGM C1QB CA3 CAPN11 CAPN13 CAV1 CBS CD177 CD34 CDC20 CLEC4D CR1 CTNNAL1 CYP19A1 CYSTM1 DAAM2 DACH1 DEFA1 DEFA4 DHRS13 DIAPH3 DLGAP5 DSC2 EGR1 EGR2 ERFE ERG F5 FCAR FCGR1A GFAP GLDC H3C13 HEY1 HMMR HPN HSD3B7 ICAM5 IL27 IL4R INSC JCHAIN KIF20A KIF4A KLF14 KREMEN1 LILRA5 LRG1 MAOA MCTP2 MGAM MMP25 MMP9 MS4A3 MS4A4A MYCN MYO10 NAIP NAV3 NCAPG NECAB1 NECTIN2 NLRC4 NOTCH3 NPR3 NR2E1 PDGFRA PFKFB2 PFKFB3 PLIN4 PPARG PROK2 PROM1 PTGFR PYGL RHAG S100A8 SELENOP SEMA6B SH3PXD2B SLC2A3 SLC5A10 SLPI SOCS3 SYN2 TEAD3 TMTC1 TNFRSF17 TP63 TRIM9 TUB VAT1L ZDHHC19

Column: pnas.1716314116.sd22.xlsx-EPTB-target_symbol
Genes (341): ABTB2 ACER3 ACOX2 ACSL1 ADAM9 ADGRE1 ADGRE2 ADGRE3 ADGRG2 ADM ADRA2A AKR1C3 AMPD1 ANLN ANPEP ANXA3 ARG1 ARG2 ARHGAP42 ARHGEF40 ASPH ASPM ATP9A B3GNT5 B4GALT5 BASP1 BCAR3 BCL2A1 BCL3 BCL6 BFSP2 BHLHE41 BIRC5 BUB1 BUB1B C1QA C1QB CA3 CAPN13 CAV1 CBS CCDC42 CCL2 CCL8 CCNA2 CCNB1 CCNB2 CCNE2 CD14 CD177 CD34 CD36 CD38 CDC20 CDC25A CDC6 CDCA2 CDCA3 CDCA5 CDK1 CDK5RAP2 CDKN3 CEACAM3 CEACAM5 CEBPB CENPA CEP55 CHRFAM7A CHST15 CKAP2L CKAP4 CLEC4D CNTNAP3 COCH COL8A2 CPA3 CPEB4 CR1 CREB5 CXCL16 CXCL6 CXCR1 CYP19A1 CYP1B1 CYSTM1 CYTH4 CYYR1 DACH1 DEFA4 DEPDC1 DEPDC1B DHRS13 DIAPH3 DLC1 DLGAP5 DOCK4 DOK3 DOK4 DPY19L3 DPYSL3 DSC2 DSCC1 DTL E2F1 E2F7 E2F8 EHBP1L1 ETS2 EXO1 F5 FAM110B FAM110C FAM20C FASLG FCAR FCGR1A FKBP9 FLOT2 FOSL2 FOXM1 FPR1 FREM2 FZD7 GADD45A GAS7 GASK1B GCA GK GLDC GPR17 GPRC5C GRAMD1A GRB10 GRINA H3C13 HASPIN HEY1 HK2 HMMR HPN HRH2 HSD3B7 HTRA1 ICAM5 IDI1 IFNG IGF1R IL17RA IL1B IL1R1 IL1R2 IL27 IL4R IMPA2 IMPDH1 INSC IRAK3 ITGA8 ITGAX ITM2C JAK3 JCHAIN KDM6B KIAA0825 KIF15 KIF18A KIF1B KIF20A KIF2C KIF4A KIFC1 KLF14 KLHL2 KREMEN1 LDLRAD3 LILRA5 LILRB4 LILRB5 LIN7A LMNB1 LMTK1 LOXL1 LRG1 LRRC4 LRRN1 MANSC1 MAPK14 MARCKS MBOAT7 MCM10 MCTP2 MEF2A MERTK MGAM MIDN MIXL1 MKI67 MKNK1 MMP25 MMP9 MOXD1 MS4A3 MS4A4A MSL3 MYBL2 MYCN MYO10 NAIP NAMPT NAV3 NBEAL2 NCAPG NCAPH NCF4 NEBL NECAB1 NECTIN2 NFIL3 NFKBIZ NIBAN1 NID1 NLRC4 NLRP3 NOTCH3 NPR3 NQO2 NR2E1 NUF2 OLFML2B OPRK1 OSBPL1A P2RY2 PARM1 PDGFRA PDLIM7 PFKFB2 PFKFB3 PFKFB4 PGD PGLYRP1 PGS1 PHTF1 PIM3 PLAU PLIN4 PLSCR1 PLXNC1 PMAIP1 PMP22 POLQ PPARG PPP1R3B PRC1 PROK2 PROM1 PTGFR PTTG1 PYGL RAD54L RFX2 RGS13 RND1 RNF144B RNF149 RNF24 ROPN1L RRM2 RRP12 RUBCNL S100A8 SBNO2 SCN9A SELENOP SEMA6B SEPTIN4 SERPINA1 SERPINB1 SH3PXD2B SHROOM4 SIPA1L2 SIRPA SLC16A14 SLC25A37 SLC25A41 SLC2A3 SLC36A1 SLC37A3 SLC49A4 SLPI SMAD9 SOCS3 SORT1 SPC24 SPI1 SRL SRPK1 SSH2 STEAP4 STK3 STX3 SULT1B1 SYN2 TBC1D8 TBKBP1 TEAD3 TECPR2 TET2 TGFA TK1 TLR1 TLR4 TMTC1 TNFRSF17 TNFRSF9 TOP2A TP63 TP73 TPPP TRIB1 TRIM9 TROAP TRPM2 TRPV4 TSHZ3 TTK TUBA1A TXNDC5 TYMS UCHL1 UPP1 USB1 VNN2 VPS9D1 WDFY3 ZBTB32 ZDHHC19 ZNF254 ZNF467 ZNF608 ZNF703 ZWINT
